Paper: PMC11484194
Gene lists read by software from the paper's tables and supplementary files (Rummagene). Names were converted to human gene symbols, whatever the organism studied; row order is not kept.

Column: br-21-06-01874.nxml-Table_II-Target_gene
Genes (16): API5, EED, EFCAB11, G3BP2, HES7, IFT88, INTS4, MACF1, PDE3A, RYR2, SCAMP4, SLCO5A1, SYNRG, TM9SF2, TRPM8, WWP2

Column: Supplementary_Data6.xlsx-Sheet1-Table_SV_Target_list_of_piwi-interacting_RNAs
Genes (1706): AAMP, AASDHPPT, ABCB11, ABCB8, ABCC10, ABCC3, ABHD14B, ABHD17A, ABLIM3, ACACB, ACAD10, ACADS, ACAP2, ACAT2, ACCS, ACHE, ACSF3, ACTB, ACTG1, ACTG2, ACTN4, ACTR1A, ACTR1B, ADAMTS12, ADAMTS13, ADAMTS2, ADAMTSL3, ADAMTSL4, ADAMTSL5, ADAT3, ADCK1, ADCK5, ADCY2, ADCY5, ADCY6, ADCY7, ADD1, ADGRB2, ADGRF5, ADGRG3, ADGRG5, ADGRV1, ADI1, ADTRP, AEBP1, AFAP1, AFAP1L2, AGAP1, AGAP2, AGPAT4, AHCTF1, AHNAK2, AKAP1, AKAP8L, AKNA, AKT1, AKT3, ALDH1A2, ALDH1A3, ALDH3A2, ALDOA, ALG1, ALOX5, AMDHD2, AMHR2, AMIGO1, AMMECR1, AMOTL2, AMY2B, ANAPC5, ANGPTL2, ANKFY1, ANKLE1, ANKRD11, ANKRD52, ANO7, AOC1, AP1B1, AP1M1, AP1S1, AP2B1, AP3S1, APBA2, APBB1, APLP2, APOBEC3G, APP, AQP10, AQP5, ARAF, ARHGAP1, ARHGAP12, ARHGAP22, ARHGAP24, ARHGAP35, ARHGAP39, ARHGDIG, ARHGEF16, ARHGEF28, ARID4B, ARL5C, ARMC5, ARMCX3, ARPC1A, ARPIN, ARRDC5, ARSA, ASAP3, ASL, ASTN1, ATG13, ATG14, ATL3, ATP10B, ATP11A, ATP13A3, ATP1A2, ATP5MJ, ATP5PD, ATP6V0A2, ATP6V1A, ATP8A1, ATP8A2, ATP8B4, ATRNL1, ATXN7, ATXN7L3, B4GALNT3, BACE2, BAG6, BAZ2A, BAZ2B, BCL2L13, BCL9L, BCR, BDH1, BDKRB2, BEND6, BEX4, BFAR, BFSP2, BICD1, BICD2, BICDL1, BLMH, BMAL1, BOC, BPIFB1, BPIFB4, BPTF, BRD1, BRD3, BTBD6, BTNL9, BUB1, C11orf16, C11orf58, C12orf60, C19orf12, C19orf25, C19orf44, C19orf67, C1orf116, C1orf162, C21orf58, C2CD2, C3, C4orf46, C6orf136, CA4, CACHD1, CACNA1F, CACNA2D2, CACTIN, CADPS, CALCA, CALCB, CAMKK1, CAMSAP3, CAPN12, CAPN9, CARD19, CARD8, CARMIL3, CARNS1, CARS2, CASC3, CASKIN2, CASP2, CASP9, CASQ1, CASS4, CAST, CASZ1, CATSPERT, CBLN2, CCDC12, CCDC159, CCDC166, CCDC180, CCDC25, CCDC33, CCDC40, CCDC74B, CCDC80, CCDC9B, CCL26, CCNB2, CCND1, CCNF, CCNYL1, CCR7, CCR9, CCS, CCT5, CCZ1, CD151, CD1E, CD320, CD47, CD6, CD81, CDC42EP2, CDC50B, CDH15, CDH24, CDH5, CDHR1, CDK18, CEACAM19, CELA2A, CENPL, CENPT, CENPX, CEP135, CEP152, CEP250, CEP68, CEP72, CEP83, CEP85, CEP95, CERS2, CERS5, CES2, CFAP157, CFAP251, CFAP74, CFLAR, CGN, CHAC1, CHCHD2, CHCHD5, CHD7, CHD8, CHIA, CHKA, CHN1, CHRNB1, CHST8, CHSY1, CIAO2B, CIMIP5, CINP, CISD1, CISH, CKMT2, CLCN7, CLDN10, CLDN14, CLEC2L, CLEC5A, CLHC1, CLIP2, CLK3, CLMN, CLN6, CLNK, CLSTN3, CLTA, CNTN4, COA1, COA8, COL11A2, COL1A1, COL28A1, COMP, COPB2, COPS6, COPZ2, COQ4, COQ5, COQ8A, CORO1A, COX14, COX6A1, COX6C, CPNE4, CPOX, CPSF1, CPSF3, CRACR2B, CREB3, CREBBP, CRIP1, CRLF1, CRTC2, CRY2, CRYM, CSF1, CSMD1, CSPG4, CSRNP3, CSRP2, CTDSPL, CTDSPL2, CTIF, CTNNBL1, CTRL, CTSG, CTTN, CUL9, CWC22, CX3CR1, CXCR6, CXXC4, CYP11B1, CYP11B2, CYP27A1, CYP2C9, CYP2E1, CYP3A5, CYP4B1, CYRIB, CYYR1, D2HGDH, DAB2IP, DACT3, DAGLA, DAND5, DAPK2, DAXX, DBF4B, DBR1, DCAF12, DCAF5, DCAF8, DCC, DCLRE1C, DCPS, DCTN1, DCUN1D3, DDI2, DDX10, DDX23, DDX39B, DDX41, DDX51, DEK, DESI1, DGKD, DGKG, DGKI, DHRS1, DHRS7B, DHX36, DHX8, DIAPH1, DIS3L2, DLEC1, DLL4, DLX6, DMAC2L, DMWD, DMXL2, DNAH1, DNAH17, DNAH3, DNAH9, DNAJA3, DNAJB13, DNAJB8, DNAJC22, DNAJC24, DNLZ, DNMT3B, DNPEP, DOC2A, DOCK2, DOCK6, DOP1A, DPEP2, DPH6, DPP8, DPY19L1, DPYSL5, DRG2, DSCAM, DTX2, DUS1L, DUS3L, DUSP22, DUSP3, DUSP5, DUSP8, DXO, ECI1, EDC4, EEF1G, EFCAB12, EFEMP2, EFNA4, EIF2AK4, ELL3, ELP5, EMSY, ENO1, ENTPD8, EPCIP, EPHA5, ERC2, ERCC3, ERFE, ERG, ERI1, ERICH1, ERP29, ESPL1, ETFB, ETNK2, ETV1, EVC, EVL, EWSR1, EXOC3, EXOSC2, EXTL3, FABP7, FADS2, FAM107B, FAM110B, FAM120AOS, FAM131A, FAM135A, FAM13C, FAM149B1, FAM193B, FAM219B, FAM222A, FAM78A, FAM86B1, FAM89A, FANCC, FAR2, FAT3, FAT4, FBLN7, FBXL16, FBXL18, FBXL19, FBXL7, FBXO27, FBXO3, FBXW9, FCGRT, FCN3, FCRL5, FDFT1, FDPS, FERMT1, FFAR3, FGD5, FGF2, FGF5, FGFR1, FGFR3, FGFRL1, FGR, FITM1, FIZ1, FKBPL, FLAD1, FLCN, FLG2, FLII, FLOT1, FLRT1, FMN1, FNBP1, FNDC1, FNTA, FOXJ2, FOXK1, FOXM1, FOXRED2, FREM3, FRY, FSCN1, FSD2, FXR2, FZR1, G6PC3, GAB2, GABRB2, GAK, GALE, GALNT14, GALNT16, GALNT17, GALNT2, GALNT7, GALNT9, GANAB, GARNL3, GARRE1, GAS6, GAS7, GBA2, GCDH, GDI1, GEMIN4, GFM1, GFOD2, GFPT1, GFPT2, GFRA2, GFUS, GGA2, GJA4, GLDN, GLI1, GLI4, GLIPR1, GLMN, GMPR2, GNB2, GNL1, GNLY, GNRH1, GOLPH3, GP5, GP6, GPAM, GPATCH8, GPR132, GPR148, GPR156, GPR18, GPR42, GPR78, GPR82, GPS1, GPSM1, GPT2, GPX8, GRAMD1A, GRAMD4, GRB10, GRHPR, GRIA4, GRIK3, GRIN2C, GRINA, GRK6, GRM4, GSDMA, GSDME, GSTM1, GSTM2, GSTM4, GSTO1, GSTO2, GSTT2B, GSTZ1, GTF2IRD1, GTF2IRD2, GTF3C1, GTPBP3, GTSF1L, GUCY1A1, GYG1, H1-3, H2AC6, H2AJ, H2AX, H3C12, H6PD, HACE1, HAPLN4, HAUS7, HAUS8, HBA2, HBP1, HBS1L, HCFC1, HDAC1, HDAC10, HDAC4, HDHD2, HDLBP, HEATR4, HELZ2, HEMK1, HEPH, HERC2, HERC6, HES6, HIC2, HIGD1B, HK2, HLA-DOB, HLA-DQA2, HLA-DQB1, HMG20A, HMG20B, HMGA1, HMGCL, HNF1A, HNF4A, HNRNPD, HOXB6, HPRT1, HPS4, HR, HRK, HROB, HSPB1, HTR3A, HTRA3, ICAM2, ICOS, IFI35, IFT122, IFT140, IGF1R, IGF2BP3, IGFN1, IKZF1, IL12RB1, IL27, IL36R, IL40, IMMP1L, IMMT, IMP4, IMPA2, INF2, ING5, INHA, INHBA, INO80E, INPP4A, INPP4B, INPP5D, INTS9, IP6K1, IPO5, IPO8, IQCF1, IQCH, IRF1, IRF3, ISG20, ISL1, ISM2, ISY1-RAB43, ISYNA1, ITGAV, ITGAX, ITGB4, ITPRIP, IZUMO1, IZUMO2, JAK3, JAKMIP2, JAKMIP3, JDP2, KANTR, KAT6B, KBTBD3, KCNAB3, KCNH6, KCNIP3, KCNJ5, KCNMB1, KCNQ3, KCNQ4, KDM3B, KDM4E, KDM8, KDSR, KHDC4, KHDRBS1, KIAA0040, KIAA0513, KIAA1217, KIAA1755, KIAA2012, KIF15, KIF19, KIF1A, KIF1B, KIF21A, KIF21B, KIF26A, KIF26B, KIF3C, KIF9, KIFC2, KIFC3, KL, KLC1, KLC4, KLF17, KLF6, KLHDC8B, KLHL24, KLHL28, KLK3, KRABD5, KRT15, KRT37, KRT83, KRT84, KRTAP2-3, KRTAP2-4, KSR1, LAIR1, LAMA1, LAMC2, LAMC3, LAMP3, LAS1L, LCAT, LCK, LCORL, LCP2, LCTL, LDAF1, LDLRAD4, LGALS12, LGI2, LGR6, LIG1, LIMS1, LIMS3, LIMS4, LIN7C, LMBR1, LMF2, LNPEP, LNPK, LPCAT1, LPIN1, LRFN4, LRIG1, LRP10, LRRC15, LRRC4C, LRRC74B, LRRC75A, LRRFIP1, LSM12, LSM8, LSR, LSS, LY6D, LY6G5B, LY6K, LY75, LY75-CD302, LY9, LYPD3, LYPLA2, LZTR1, LZTS1, MACF1, MACROD2, MAD1L1, MAGEA2B, MALRD1, MAN2A2, MAOA, MAP3K10, MAP3K11, MAP3K7CL, MAP3K9, MAP7D1, MAPK8IP3, MAPKAP1, MAPT, MARCHF1, MARK2, MASP1, MASP2, MAST1, MAST2, MATN3, MAU2, MBD1, MBP, MBTPS2, MCF2L, MCTP2, MCUR1, MDGA1, ME3, MED11, MED13, MED20, MED26, MED7, MEGF8, MEIOC, METTL13, METTL16, METTL6, MEX3B, MFF, MFNG, MFSD11, MGA, MGAT5B, MGME1, MGRN1, MGST2, MIA2, MICAL2, MID1IP1, MIGA1, MINDY1, MINPP1, MIPEP, MKNK1, MKRN2OS, MLKL, MLST8, MLX, MLXIP, MMS19, MOB2, MOB3A, MOCS1, MOGS, MORC3, MORC4, MOXD1, MPI, MPP1, MPRIP, MPST, MPV17L, MPV17L2, MRO, MROH1, MROH8, MRPL2, MRPL21, MRPL36, MRPL46, MRPS14, MRPS22, MT1X, MTA3, MTBP, MTERF4, MTHFD1, MTIF3, MTMR14, MTRF1L, MTSS1, MUC19, MUC21, MUC6, MUS81, MVK, MVP, MYBPC3, MYH14, MYL6, MYLK2, MYLK3, MYO15A, MYO1C, MYO7A, MYO7B, MYO9B, MYOM3, MYRF, MYZAP, MZF1, N4BP2L1, NAA15, NABP2, NADSYN1, NAGS, NAT16, NAV2, NBPF1, NCAPH, NCEH1, NCK1, NCK2, NCKAP1L, NCKAP5, NCLN, NDUFA13, NDUFV3, NECAP2, NECTIN2, NEDD9, NEK8, NELFCD, NEO1, NF2, NFASC, NFATC4, NFIX, NFKB1, NFXL1, NFYC, NGRN, NHLRC2, NIBAN2, NIBAN3, NID2, NIN, NIPSNAP3A, NKIRAS2, NLRC3, NLRC5, NLRP1, NLRP2, NLRP8, NMT2, NOS1, NOS3, NPFFR2, NPHP4, NPHS1, NPHS2, NPIPB3, NRCAM, NRROS, NTNG1, NTPCR, NUDT14, NUP214, NUP50, NUP85, NWD1, OGDHL, OGFOD2, OGG1, OGT, OLFML1, OLFML2B, OLIG1, OPRK1, OPRL1, OR5AN1, OR7C1, ORAI3, ORC6, OTOA, OXCT1, OXCT2, P2RY10, P3H1, P3H2, P3H4, PA2G4, PADI3, PAFAH1B2, PAH, PALM2AKAP2, PAM, PAN3, PANK2, PAPOLA, PARK7, PARP12, PARP3, PASK, PBX1, PBX3, PCBP3, PCED1A, PCF11, PCGF6, PCID2, PCK2, PCMTD2, PCNX3, PCSK2, PCSK9, PCYOX1L, PDE1B, PDE4A, PDE4B, PDE6B, PDGFB, PDLIM7, PDS5B, PDXK, PDZRN4, PEAR1, PEF1, PELP1, PER2, PERM1, PEX6, PFAS, PFKFB4, PGLS, PGM5, PHAX, PHF24, PHKA1, PHKA2, PHKG1, PHLDB3, PHTF1, PHYHIPL, PIERCE1, PIEZO1, PIF1, PIGG, PIGL, PIGN, PIGO, PIH1D1, PIK3C2B, PIK3IP1, PIKFYVE, PINLYP, PIP5K1C, PITPNC1, PITPNM1, PITPNM2, PITPNM3, PJA2, PKHD1, PKMYT1, PKNOX1, PKP1, PKP3, PLA2G4C, PLA2G4D, PLA2G4F, PLCD4, PLD2, PLEKHA6, PLEKHD1, PLEKHG2, PLEKHG4, PLEKHM1, PLG, PLGLB2, PLPP3, PLPP7, PLXNA2, PLXNB1, PLXNB2, PMFBP1, PML, PMPCA, PNKD, PNPLA6, PNPLA7, PNPLA8, POC1B, POFUT2, POLB, POLI, POLR2A, POLR2B, POLR2D, POLR2E, POLR2L, POMGNT1, POP1, POP5, POR, POU2AF3, POU6F1, POU6F2, PPA1, PPAN, PPAN-P2RY11, PPARGC1B, PPFIBP2, PPP1R13B, PPP1R1A, PPP1R37, PPP2R5E, PRAM1, PRDM5, PRDM7, PRDX1, PRDX6, PRF1, PRKAG1, PRKD2, PRMT7, PRPF38A, PRR14L, PRR3, PRR5L, PRRC2A, PRRT1, PRRX1, PRSS36, PRSS58, PRTN3, PSAP, PSG11, PSG4, PSG5, PSG6, PSG9, PSMA2, PSMD3, PSMD4, PSMD9, PSMG4, PSORS1C1, PSTPIP1, PTAFR, PTGES2, PTGIR, PTPA, PTPMT1, PTPN18, PTPN5, PTPRD, PTPRF, PTPRG, PTPRU, PUM1, PYCR2, PYGL, PYGM, PYGO2, QPCTL, QPRT, QRICH2, QRSL1, QSER1, RAB10, RAB11FIP5, RAB17, RAB29, RAB41, RAB42, RAET1G, RAI1, RALGAPA2, RALGAPB, RANBP17, RAPGEF3, RASGEF1B, RASL10A, RASSF2, RBFA, RBFOX3, RBIS, RBM19, RBM33, RBM42, RBM4B, RCC2, RDH13, RECK, RELT, REPIN1, REPS2, RFC5, RFT1, RFX1, RGN, RGS3, RHBDD3, RHBDF1, RHPN2, RIC8A, RILPL1, RIPK3, RIPOR3, RIPPLY3, RMND5B, RNF103, RNF130, RNF166, RNF19A, RNF213, RNPC3, RNPEPL1, RNPS1, RO60, RPAIN, RPAP1, RPGRIP1, RPL19, RPL27, RPL28, RPL30, RPL31, RPL3L, RPL41, RPL8, RPLP2, RPRD2, RPS21, RPS3A, RPS6KA1, RPS6KL1, RPS9, RPSA, RPUSD1, RPUSD4, RSAD2, RSRC1, RSRC2, RTL9, RUFY1, RUMY1, RUNX1, RUSF1, RXRA, RXRB, S100A3, S1PR3, SAA1, SAC3D1, SACK1F, SACK1H, SAE1, SAFB, SAMD11, SAMD4A, SAP30BP, SAR1A, SAXO2, SBSPON, SCAMP4, SCARF1, SCGB3A2, SCHIP1, SCLY, SCML1, SCN1A, SCN3B, SCNN1A, SCO2, SCRN2, SCYL1, SDC4, SDF4, SDK1, SDK2, SEC11A, SEC24C, SEC24D, SEH1L, SEL1L2, SEL1L3, SELENOV, SEMA3D, SEMA4C, SEMA4G, SEPHS1, SEPTIN1, SEPTIN9, SERINC2, SERINC4, SERPINA4, SERPINA5, SERPINF1, SEZ6, SF3B6, SFI1, SFPQ, SFRP4, SFTPA1, SFTPA2, SFXN3, SH2D3A, SH3BP5L, SH3RF2, SH3TC1, SHANK1, SIDT1, SIDT2, SIGLEC8, SIM2, SIN3B, SIPA1L2, SIRPB1, SIVA1, SKIC8, SLC10A3, SLC11A2, SLC12A9, SLC16A3, SLC16A4, SLC17A4, SLC17A9, SLC22A17, SLC22A2, SLC22A8, SLC25A14, SLC25A15, SLC25A18, SLC25A19, SLC25A29, SLC25A35, SLC25A45, SLC26A11, SLC26A8, SLC27A3, SLC27A5, SLC28A1, SLC28A2, SLC2A11, SLC30A3, SLC35B1, SLC35E1, SLC36A3, SLC37A1, SLC37A2, SLC37A3, SLC37A4, SLC39A5, SLC40A1, SLC45A3, SLC46A3, SLC48A1, SLC4A2, SLC51A, SLC5A10, SLC5A11, SLC60A1, SLC6A4, SLC9A8, SLC9D1, SLF2, SLFNL1, SLIRP, SLIT2, SLITRK2, SLU7, SLX4IP, SLX9, SMAD3, SMARCC2, SMARCD2, SMC1B, SMC4, SMC6, SMG5, SMIM12, SMIM5, SMLR1, SMPD4, SMTN, SMURF1, SMYD1, SNAP47, SNAPC4, SND1, SNED1, SNRK, SNRNP200, SNTB2, SNTG2, SNUPN, SNX19, SNX22, SORCS1, SP110, SP4, SPAG17, SPAG9, SPATA20, SPATA21, SPATA31A1, SPATA31A6, SPDYA, SPEF2, SPHK2, SPI1, SPIRE1, SPMIP2, SPON2, SPRN, SRARP, SREBF2, SRL, SRRM2, SSC5D, SSR2, ST6GAL1, ST6GALNAC1, ST7L, STAB2, STARD8, STAT5A, STIM1, STK10, STK17B, STK24, STMN1, STMND1, STON2, STPG4, STRA6, STRBP, STRC, STT3A, STXBP5L, SULF1, SUPT6H, SUSD2, SUV39H1, SV2B, SVIL, SWAP70, SYCE2, SYMPK, SYNDIG1L, SYNE1, SYNGR3, SYNPO, SYT6, SYTL1, TACC2, TACO1, TAF1B, TANC1, TBATA, TBC1D1, TBC1D10B, TBC1D10C, TBC1D15, TBC1D2B, TBC1D8, TBX2, TBXA2R, TCAF1, TCAIM, TCEANC, TCEANC2, TCERG1L, TCF19, TCF7, TCHP, TCTN3, TECPR1, TECPR2, TECR, TEKT4, TET2, TEX2, TG, TGDS, TGFBI, TGFBR2, TGIF1, TGM2, TGM4, THEM6, THG1L, THPO, THUMPD2, TIA1, TIAM2, TIMM17A, TIMM17B, TIPE3, TIRAP, TLCD5, TLE3, TLK2, TLL1, TLN1, TLR2, TM4SF18, TM9SF1, TMBIM6, TMC8, TMED2, TMED3, TMED5, TMEM108, TMEM120B, TMEM130, TMEM145, TMEM14B, TMEM163, TMEM169, TMEM18, TMEM192, TMEM198, TMEM216, TMEM259, TMEM268, TMEM270, TMEM276, TMEM37, TMEM53, TMEM94, TMOD1, TMPRSS13, TMPRSS9, TMTC2, TMUB2, TNC, TNFSF14, TNNC1, TNPO2, TNS4, TOGARAM1, TOM1, TOMM40L, TOP1MT, TOPORS, TOR2A, TOX2, TP53AIP1, TP53BP1, TP53I13, TP73, TPCN2, TPGS1, TRAF3IP3, TRAPPC14, TRIM11, TRIM26, TRIM39, TRIM41, TRIM54, TRIM62, TRIM63, TRIO, TRIP6, TRMT44, TRMU, TROAP, TRPM5, TRPV2, TRPV3, TSC22D3, TSHZ1, TSKU, TSPAN4, TSPYL2, TTC16, TTC39C, TTC4, TTC7B, TTI2, TTPAL, TUBA3D, TUT4, TXNDC11, TXNDC15, UBA7, UBE2O, UBE2Z, UBFD1, UBR5, UCK1, UFSP2, UGT1A10, UGT2B28, UNC13A, UNC45A, UNC5B, UNC93B1, UPK1B, UPK3BL1, UQCRQ, UROS, USE1, USH1C, USP15, USP16, USP31, USP34, USP38, USP40, USP53, USP9X, UTP14C, UTP25, VAMP3, VASH1, VAV2, VAV3, VCAN, VEGFA, VIPAS39, VIPR1, VMP1, VN1R3, VPS26C, VPS35L, VPS39, VPS51, VSIG10, VSTM5, VWA1, VWA7, WBP2, WDFY3, WDR1, WDR27, WDR54, WDR7, WDR74, WDR86, WDR89, WDR90, WIF1, WIPI2, WNK1, WNT10A, WNT9B, WRNIP1, XBP1, XIAP, XPO1, XPO6, YAF2, YBX2, YEATS2, YIPF7, YLPM1, ZACN, ZAP70, ZBED5, ZBTB35, ZBTB38, ZBTB7A, ZBTB7B, ZBTB9, ZC3H12A, ZC3H12D, ZCCHC8, ZDHHC5, ZDHHC8, ZFHX2, ZFHX3, ZFTRAF1, ZFYVE21, ZGPAT, ZHX3, ZKSCAN2, ZMIZ1, ZMYM4, ZMYND19, ZNF10, ZNF16, ZNF197, ZNF225, ZNF274, ZNF28, ZNF280D, ZNF304, ZNF311, ZNF331, ZNF335, ZNF341, ZNF362, ZNF384, ZNF385C, ZNF385D, ZNF469, ZNF487, ZNF488, ZNF506, ZNF551, ZNF598, ZNF641, ZNF665, ZNF668, ZNF669, ZNF701, ZNF705A, ZNF705G, ZNF736, ZNF74, ZNF75A, ZNF75D, ZNF799, ZNF829, ZNF83, ZNF836, ZNF875, ZP2, ZPBP2, ZSCAN18, ZSWIM8, ZXDC, ZZEF1

Column: Supplementary_Data6.xlsx-Sheet1-Unnamed_1
Genes (334): ABCA3, ABCA8, ABR, ADAM11, ADAMTSL1, ADAMTSL3, ADI1, AGO2, AKNA, AKR7A2, ALKBH2, AMBRA1, AMOT, ANAPC1, ANKLE2, AP1M1, ARHGAP19, ARHGEF7, ARL1, ARMC6, ASPHD1, ATP5PO, AVL9, BAIAP2, BAZ1B, BHLHE40, BIN1, BRD2, BSPRY, BTN2A2, BTNL9, C1orf116, C1orf122, C1orf216, C22orf23, C5orf24, C8orf74, C8orf82, CACNA2D4, CADPS, CAPN13, CARD14, CAV3, CBS, CBY2, CCDC112, CCDC17, CCDC18, CCDC27, CCDC40, CCR3, CD151, CD276, CELSR3, CES5A, CFAP251, CFAP47, CHERP, CLEC16A, CLEC18A, CLUH, CLXN, CMTR2, CNOT12, CNTLN, COL10A1, COL16A1, COL4A5, COL4A6, COL6A6, COL7A1, COPB2, COTL1, COX4I1, COX6A1, CPN2, CPT1C, CRELD2, CYB5R2, CYP2E1, DAB2IP, DAXX, DERL3, DHX30, DMGDH, DNAH10, DNAH17, DNAH3, DNAH5, DUSP19, DUSP4, EFCAB12, ELAPOR2, EMID1, ERVFRD-1, ESPL1, ETS2, EXTL3, FAAP100, FAM217A, FASN, FBLN5, FBXW10, FHIP1B, FHIT, FLOT2, FNDC1, FNDC5, FRMD4B, FSHB, FSTL3, G6PD, GABRR2, GALNT17, GFPT2, GIMAP4, GLB1L3, GPT2, GSDMD, GTF2IRD2, GUCD1, GUSB, H6PD, HERPUD1, HIBADH, HNRNPH3, HOXC4, HSPA1A, HSPA1B, ICAM5, IFI27L1, IGDCC4, IGF2, IGSF22, IL20RA, IL34, IQSEC2, ITGB6, KBTBD4, KEAP1, KIF2C, KLC4, KLHL33, KLHL38, KRT7, LARGE2, LCAT, LCK, LDLRAD4, LPIN3, LRFN5, LRP2, LRRC66, LRRC8E, LTB4R2, LZTFL1, MACF1, MACROD1, MAP4K1, MBIP, MC1R, MIB2, MICAL3, MICB, MPV17, MPZL1, MSANTD4, MSR1, MTCL1, MTERF2, MYLK, MYO15A, MYO15B, NACC1, NBPF3, NCMAP, NCR2, NDUFAF3, NEK8, NEURL1, NOTCH3, NPRL2, NSD3, NUP210L, NXPH3, OLFML2A, OR6C70, OVOL1, PAQR8, PARD3B, PAX2, PAX4, PCMTD2, PDE4B, PDXK, PEG10, PEX5, PFN4, PGGHG, PGPEP1, PHETA1, PHF1, PHF5A, PHKB, PHYHIPL, PI4KB, PIGG, PIK3R2, PLCH2, PLEKHD1, PNMA2, POLR2F, PPFIBP2, PPM1H, PPP1R3B, PRG4, PRPF8, PRR3, PRRT3, PSMG4, PTK2B, PTPRA, RAI14, RAI2, RAMP2, RANGRF, RAP1GAP2, RAPSN, RASAL3, RBP1, RELL1, RELT, RGL4, RHBDD2, RNF220, RNF39, RPH3A, RRP1, RSPH1, SALL4, SCAMP3, SDSL, SEC24D, SEPTIN8, SERINC4, SERPINA6, SEZ6, SFI1, SGSM2, SH2D3A, SHC1, SHROOM4, SIDT2, SIGLEC7, SIGLECL1, SIPA1L2, SLC16A4, SLC25A44, SLC27A5, SLC34A1, SLC37A3, SLC6A9, SLC75A1, SLC7A3, SLC8B1, SLITRK2, SMAD3, SMC4, SMLR1, SNX8, SP1, SPATA6, SPHK1, SPICE1, SPNS2, SPRN, SREBF1, SRGAP1, STRBP, STX10, SULT1A2, SYNE3, SZT2, TACC2, TAF1A, TBC1D4, TBC1D9B, TBR1, TCAF1, TCF20, TECPR1, TENM4, TFR2, TGFBR2, TGM2, TKFC, TMCC3, TMEM131, TMEM94, TNNI1, TPRG1L, TRAPPC6A, TRIM37, TRIM7, TRIO, TRPV3, TUBGCP3, TYRO3, UBE3C, USP32, UTP14A, VAT1, VCPKMT, VPS26B, VPS4A, VSIG2, WDR55, WRAP53, WRNIP1, XYLT2, YPEL4, ZBTB22, ZFHX2, ZFX, ZNF302, ZNF526, ZNF568, ZNF660, ZNF681, ZNF683, ZNF746, ZNF76, ZSCAN32, ZSWIM8

Column: Supplementary_Data10.xlsx-Sheet1-Unnamed_6; Supplementary_Data12.xlsx-Sheet1-Unnamed_6
Genes (6): DGKG, GCDH, PIEZO1, RPL41, SLC36A3, TRIM26

Column: Supplementary_Data15.xlsx-Sheet1-Unnamed_14
Genes (45): ACTR2, ALB, ALDH16A1, ARHGAP45, ATP2A2, ATXN7, B2M, BORCS5, C2CD2L, CALR, CAPN1, CBFA2T2, CDKN1B, CHD3, CNST, DNM1L, EPB41, FERMT3, GSTO1, HAPSTR1, HLA-E, INPPL1, ITGA6, LPP, LYN, NBEAL2, NCK2, OTUD3, PF4V1, PLEK, POGK, PTGS1, PTK2B, PTPRJ, RAB37, RGS18, RIN3, RPL15, SACM1L, SRRM2, STARD8, TACC1, THBS1, TPM4, ZNF317

Column: Supplementary_Data16.xlsx-Sheet1-Unnamed_14
Genes (17): ACACB, AKAP13, ARRB2, CHGB, GPT2, HDHD3, LYPD5, MIDN, P2RX1, PBLD, PNKD, PTK2B, SH3BP5L, SLC4A3, SMC1A, TNFRSF10D, TSC22D3

Column: Supplementary_Data18.xlsx-Sheet1-Unnamed_1
Genes (22): AAMDC, ANKRD63, API5, ATP5MC3, CROCC, DRC11, EED, EFCAB11, EYA4, G3BP2, HES7, IFT88, INTS4, MACF1, PDE3A, RYR2, SCAMP5, SLCO5A1, SYNRG, TM9SF2, TRPM8, WWP2
